Paper: PMC5763897
Gene lists read by software from the paper's tables and supplementary files (Rummagene). Names were converted to human gene symbols, whatever the organism studied; row order is not kept.

Column: 12885_2017_3948_MOESM6_ESM.docx-0-Upstream_gene_1
Caption: of 21 fusion transcripts expressed by DTC (Additional file 5: figure S2; Additional file **6**)  Fusion genes selected by customized filtering steps and experimentally validated by RT-PCR and Sanger sequencing. FTC, follicular thyroid carcinoma; ORF, open reading frame. (DOCX 15 kb)
Genes (12): FBXO25, DISP1, HIBCH, EML2, NUBPL, GSN, KANSL1, PHKA2, SAV1, PPP1R3F, RBM27, SCRN3

Column: 12885_2017_3948_MOESM6_ESM.docx-0-Downstream_gene_1
Genes (19): SDHA, RABGAP1L, PPARD, PPP1R3F, C16orf46, BET1L, SCFD1, NUBPL, ARL17B, SUPT20H, TRIM58, ERI2, STARD13, KIAA0586, GYPE, ANAPC1, SYTL3, ARL17A, KAZN

Column: 12885_2017_3948_MOESM2_ESM.docx-0-Gene_ID
Caption: 17 genes with significantly differential expression between mFTC and wFTC (Fig. 1, Additional file **2**)  Genes differentially expressed between minimally (mFTC) and widely invasive follicular thyroid carcinoma (wFTC). (DOCX 14 kb)
Genes (10): CRABP1, NXPH4, C1QL1, CILP, IL22RA1, CYSLTR2, MAMDC2, ASXL3, KLK1, NWD2

Column: 12885_2017_3948_MOESM2_ESM.docx-0-Gene
Genes (11): MAMDC2, NWD2, ASXL3, NEFL, CRABP1, C1QL1, CYSLTR2, CILP, NXPH4, KLK1, IL22RA1

Column: 12885_2017_3948_MOESM3_ESM.docx-0-Gene
Caption: between mFTC and wFTC (Fig. 1, Additional file 2: Table S1 and Additional file **3**)  Transcripts differentially expressed between minimally (mFTC) and widely invasive follicular thyroid carcinoma (wFTC). (DOCX 14 kb)
Genes (13): CYSLTR2, SCUBE3, TRIB3, NXPH4, NEFL, ST6GAL1, LCN2, CILP, SLC6A17, KLK1, NWD2, CRABP1, IL22RA1
